Paper: PMC7604348
Source: Rummagene, which extracts columns of genes from supplementary tables. Genes are given as human symbols even where the study used another organism, and not in the table's order.

Column: CAPR-20-406.nxml--Dimensions
Genes (5): F5 F7 ATP5PF F3 F2
